Paper: PMC13550872
Source: Rummagene, which extracts columns of genes from supplementary tables. Genes are given as human symbols even where the study used another organism, and not in the table's order.

Column: MI-2026-6651720-s002.pdf-194-Unnamed_0
Genes (16): CCL13, CCL19, CCL2, CCL20, CCL23, CCL25, CCL28, CCL4, CCL7, CCL8, CXCL1, CXCL10, CXCL11, CXCL5, CXCL6, CXCL9

Column: MI-2026-6651720-s002.pdf-197-Unnamed_0
Genes (17): CD274, CD40LG, CD5, CDCP1, FLT3LG, LIF, LIFR, MMP10, OSM, TNF, TNFRSF11B, TNFRSF9, TNFSF10, TNFSF11, TNFSF12, TNFSF14, TSLP

Column: MI-2026-6651720-s002.pdf-198-Unnamed_0
Genes (11): ADA, AXIN1, CD244, CD6, CST5, DNER, S100A12, SIRT2, SLAMF1, STAMBP, SULT1A1

Column: MI-2026-6651720-s002.pdf-199-Unnamed_0
Genes (24): ARTN, CCL13, CCL19, CCL2, CCL20, CCL23, CCL25, CCL28, CCL4, CCL7, CCL8, CX3CL1, CXCL1, CXCL10, CXCL11, CXCL5, CXCL6, CXCL9, FGF19, FGF21, FGF23, FGF5, GDNF, HGF

Column: MI-2026-6651720-s002.pdf-201-Unnamed_0
Genes (18): ADA, AXIN1, CD244, CD5, CD6, CDCP1, CST5, DNER, LIF, LIFR, MMP10, TNF, TNFRSF9, TNFSF10, TNFSF11, TNFSF12, TNFSF14, TSLP

Column: MI-2026-6651720-s002.pdf-202-Unnamed_1
Genes (8): CD274, OSM, S100A12, SIRT2, SLAMF1, STAMBP, SULT1A1, TNFRSF11B
